Paper: PMC3093044
Source: Rummagene, which extracts columns of genes from supplementary tables. Genes are given as human symbols even where the study used another organism, and not in the table's order.

Column: PR-2-304.nxml--Formulation
Caption: the release profile corresponding to each model were found. The results are shown in **Table 4**  Analysis of release mechanismF1F2F3F4F5F6F7
Genes (5): F3, ATP5PF, F5, F2, F7
